Paper: PMC5739783
Gene lists read by software from the paper's tables and supplementary files (Rummagene). Names were converted to human gene symbols, whatever the organism studied; row order is not kept.

Column: oncotarget-08-106901-s002.docx-0-Gene
Caption: (10%), and KIT (10%)) (Figure 1C). Detailed information about the variants is provided in **Supplementary Table 2A**
Genes (34): SMARCB1 PTPN11 APC PIK3CA MET KRAS NRAS RET TP53 KIT CTNNB1 CDH1 BRAF IDH2 AKT1 EGFR FIP1L1 SMAD4 ERBB2 STK11 ABL1 SRC MPL JAK2 GNAS HRAS RB1 FGFR3 PTEN IDH1 ATM FLT3 VHL SMO
